Paper: PMC6721645
Source: Rummagene, which extracts columns of genes from supplementary tables. Genes are given as human symbols even where the study used another organism, and not in the table's order.

Column: cells-08-00892.nxml--Name
Caption: for specific genes, which were purchased from Sangon Biotech (Shanghai, China), are mentioned below (**Table 1**)  Primers used for reverse transcriptase polymerase chain reactionSNAI 2.TGFAFGF1CDH2TWIST1SNAI1VIMCDH 1VEGFA
Genes (7): VIM, SNAI1, FGF1, VEGFA, TWIST1, CDH2, TGFA
